Source: Rummagene, which extracts columns of genes from supplementary tables. Genes are given as human symbols even where the study used another organism, and not in the table's order.

Genes (13): MS4A1, MS4A13, MS4A14, MS4A2, MS4A3, MS4A4A, MS4A6A, MS4A6E, MS4A7, TREM2, TREML1, TREML2, TREML4
Column: v1.xml-Table_1-Gene

Paper: PMC8985522
